Paper: PMC12273981
Gene lists read by software from the paper's tables and supplementary files (Rummagene). Names were converted to human gene symbols, whatever the organism studied; row order is not kept.

Column: pone.0327471.s004.xlsx-Suppl_Table_S1-Genes
Genes (36): TRDN, SCN5A, ATP7B, PMS2, SMAD3, MSH2, PALB2, MYH7, TSC2, RET, MLH1, BRCA2, GAA, APC, TTN, DES, HFE, MYBPC3, KCNH2, VHL, OTC, MUTYH, SMAD4, RYR1, KCNQ1, SDHB, FBN1, TGFBR2, PKP2, LMNA, CACNA1S, FLNC, DSG2, RPE65, TP53, LDLR
